Gene lists read by software from the paper's tables and supplementary files (Rummagene). Names were converted to human gene symbols, whatever the organism studied; row order is not kept.

Genes (13): IL10 IL11 IL13 IL15 IL17A IL18 IL2 IL4 IL5 IL6 IL7 IL9 TNF
Column: jcm-14-05522.nxml-Table_1-Cytokine

Paper: PMC12347050
